Paper: PMC11997329
Gene lists read by software from the paper's tables and supplementary files (Rummagene). Names were converted to human gene symbols, whatever the organism studied; row order is not kept.

Column: mmc1.pdf-0-SPRR2D
Genes (19): ABCG4, GNRHR, KRT3, ELAVL3, RHCG, OASL, GJB6, MPL, SERPINB3, MMP10, LCE3A, NALF2, LCN2, SPRR2F, HEPHL1, SPRR1A, LCE3B, KRT24, IFNE

Column: mmc1.pdf-0-STUM
Genes (21): MMP7, GREM2, SCGB1D2, PSCA, OSR1, LRRN4CL, NPY1R, CHRM4, LRFN5, FGF7, INSYN1, F5, EXTL1, CLDN3, FGFBP2, TMEM132C, LRRC2, PAK3, ZNF675, BTC, CCDC80

Column: mmc1.pdf-1-HMGA2
Genes (16): GJB2, SPRR2G, AQP2, SOST, PRR9, FAIM2, PNMA6E, PITX1, CNGB1, SPRR1B, UPP1, A2ML1, SERPINB13, FMNL2, CYP24A1, SLC38A3

Column: mmc1.pdf-1-HAND2
Genes (16): XPNPEP2, FOXJ1, CLDN8, PRELP, CLEC3B, SCIN, SFRP5, CCN5, LOXL4, SOD3, GALNT16, GPR12, SEMA3D, SVEP1, HIF3A, ITPRID1

Column: mmc1.pdf-2-ADAM23
Genes (18): HS3ST3A1, CLDN17, TMC1, SPRR5, FABP9, HILPDA, PIGR, PTHLH, CDH26, FAM162A, ADGRL2, KRT17, HK2, SRMS, LIPG, SLAMF7, FBXO45, TRIM64B

Column: mmc1.pdf-2-PRR15L
Genes (20): PDK4, IGFBP5, MAB21L1, COL14A1, KLF15, OLFML1, APOE, TNNI2, LCNL1, KRT77, LSP1, MAMDC2, CD209, MMP27, F13A1, PNPLA7, PARVB, PTGDS, CDH22, PPARGC1A

Column: mmc1.pdf-4-SYNJ2
Genes (15): HRNR, LHX4, DEFB4B, GRHL1, AKR1B15, IL1B, RNASE13, WSB1, SPIN4, IL36G, TNFSF9, NEU2, GPCPD1, LCE3E, LGALS9B

Column: mmc1.pdf-4-DKK2
Genes (17): RSPO3, VENTX, ZNF385D, PPFIA3, ELN, GPIHBP1, BCAN, GPD1, ESPN, ASPA, YBX2, FGL2, SIGLEC8, MMP2, IGSF10, DDIT4L, FIBIN

Column: mmc1.pdf-5-KRT16P5
Genes (17): IVL, TCHH, LCE3D, AREG, SCD, TUG1, PLA2G4D, TRPV3, KRT82, SPINK9, CHAC1, RASGEF1B, SFRP1, YWHAZ, KRTAP11-1, FUT3, SPANXN5

Column: mmc1.pdf-5-IGKC
Genes (21): PCSK1N, LYZ, TBX18, EMILIN3, COLEC12, DPT, SSC5D, METTL24, TNFRSF18, DRGX, CILP, TPPP, FCGRT, SFRP2, IL11RA, SOX5, RAB3B, UBL4B, DCN, WNT11, ALX4

Column: mmc1.pdf-6-RASEF
Genes (19): ZFR, BLNK, CNFN, LRATD1, ENPEP, MTSS1, CHST1, SIAH1, PCSK6, NPBWR1, FOXE1, FABP5, ZFP92, PGBD5, DSP, SLPI, ANKRD29, MN1, SPRR3

Column: mmc1.pdf-6-RARRES1
Genes (21): GREP1, CTXND1, CPED1, MEOX2, MRPS22, GRAP2, DIPK1C, SACK1E, ZSCAN18, ATOH8, HOXA13, ELOVL3, NTN1, PNMA8B, SECTM1, LINGO4, HSPB6, CRACR2A, ENPP4, CYBRD1, STMN2

Column: mmc1.pdf-7-KLF6
Genes (19): IL36RN, KDM7A, INHBA, SPATA6L, SERPINB10, XDH, VNN1, PYGL, H2BC4, MYCBPAP, FBXO3, NABP1, ITGAX, KLK10, DSG3, AQP5, RAB31, PNLIPRP3, SLC38A2

Column: mmc1.pdf-7-NTNG2
Genes (20): PTGDR2, GJB4, ALDH1A1, DCT, NDNF, WNK2, CMA1, GPC6, SOBP, KRT15, CHP2, C1QTNF3, KCNJ13, SLC24A5, OMD, CMBL, PSAPL1, GSTM2, ENPP1, HPGDS

Column: mmc1.pdf-8-TWF1P1
Genes (21): KCNK1, SLC15A1, FCHSD1, MDFI, RTKN2, PI15, LAMP5, CPEB4, NIPAL2, H4C8, SEPTIN10, ZC3H12A, GRAMD1C, IGFL2, FBXO11, ENTPD7, RNF222, H1-2, SLC6A14, EREG, CHST2

Column: mmc1.pdf-8-KCNJ12
Genes (20): LAMC3, MLANA, PLLP, SCARA3, USP17L2, DACT1, IGFBP4, CGNL1, TENT5C, C2CD4D, CUX2, P2RY14, UMAD1, APOBEC3F, KRT2, ALX1, CD1C, MSC, SLA, NFAM1

Column: mmc1.pdf-9-CERS3
Genes (18): PRSS22, SON, TCERG1L, ULBP2, TMEM165, HOOK1, IL4R, GUCY1A1, BNIP3, ZNF662, HBEGF, RABGEF1, ADAR, CD177, DNAJB6, KCNK12, COL4A1, YTHDC2

Column: mmc1.pdf-9-SUSD2
Genes (19): ZDHHC11B, NEIL1, TWIST2, LGALS2, ECM2, MRC1, CLEC2A, NAALADL2, IRF4, KCTD17, CCDC92B, CYP1B1, ZNF853, AGFG2, TUBB4A, ADAM33, FCN1, DOK2, EEF2K

Column: mmc1.pdf-10-EFR3B
Genes (20): DAPP1, ERRFI1, TM4SF1, VMP1, CDV3, IFRD1, CSTA, VPS29, HMGCR, GALNT6, FAT1, ACER2, HAL, ATP12A, MPZL2, UBE2G2, INTS6L, GDA, YOD1, PRKCI

Column: mmc1.pdf-10-NDN
Genes (20): ISLR, FAM124A, MRGPRX2, DGAT2L6, CD248, PRKCB, CLDN23, CD4, PDGFRA, FCGR2B, CDH19, RSPO4, AKAP12, HLA-DRB5, ALDH3A1, PLPP3, SLC12A7, SIGLEC6, FAHD2A, NCOR2

Column: mmc1.pdf-11-VEGFA
Genes (17): RPTN, PTPRE, CLIP1, CSE1L, H2BC12, SLC6A11, LYPLA1, ARHGAP32, KRT85, SHISA9, HELZ2, DMTF1, MAP3K1, SMARCAD1, CD44, CLDND1, CCNG2

Column: mmc1.pdf-11-SASH3
Genes (21): CD74, CPA3, FN3K, RNASE6, ABO, PGPEP1, GZMA, GMPR, TYR, GALM, QPRT, TIPE2, NCKAP1L, CNTNAP3, ATP13A5, NPTXR, ADCY2, RND2, COMP, FAM174B, CPQ

Column: mmc1.pdf-12-SMPD3
Genes (20): TMEM45A, RBM39, MX1, NOCT, B4GALNT3, ITPRID2, GABRE, STARD4, DNAJC7, PRSS23, ULBP1, CHUK, PRSS27, IL1A, BMP2K, WDR1, ZNF83, HRH3, DHX9, XPO5

Column: mmc1.pdf-12-AWAT2
Genes (20): OXER1, CEP126, MAOB, VWA3A, IL34, ADGRB1, KRT73, ACSF2, RNF150, NACAD, DIPK1B, TLR4, FADS2, PPP1R3G, IRX6, SHC2, INMT, RNF112, SGCG, MFSD12

Column: mmc1.pdf-13-SRBD1
Genes (20): IRAK2, SERPINE1, MMP3, EEF1A2, RIMS3, RAET1E, NFASC, CD36, SLC5A1, RIPOR3, H2BC8, NLRX1, AJAP1, JARID2, TTC39A, NFKBIZ, KCP, GOLGA8A, EHF, CHAC2

Column: mmc1.pdf-13-LHFPL6
Genes (20): ASPNAT, CABLES1, CLSTN2, TMEM271, RHOBTB3, BHLHE41, MARCO, PTCH2, TRIM63, BNC2, FOXO6, ZNF521, LTBP3, TACR1, SLC46A2, ANKFN1, CHI3L1, ATP1B2, RPL31, PELI2

Column: mmc1.pdf-14-ALPK3
Genes (18): EML5, B3GNT5, KCNIP3, MACF1, GPRIN1, GJA1, NUP205, SFPQ, PDZD2, TSPAN5, CEACAM6, DENND1B, MICAL2, ATP10D, MARK3, DDX17, WNT7A, GLUL

Column: mmc1.pdf-14-CATSPERG
Genes (20): THRSP, GPRC5C, TMEM119, TSC22D3, GAS1, MELTF, GPR143, MPEG1, SLAMF8, DBX2, RECK, MT1X, TYRP1, GAL, FARP1, SEC14L6, SARM1, SCUBE2, TWIST1, SLC47A2

Column: mmc1.pdf-15-BDKRB2
Genes (6): OGA, EPB41L4B, ARRDC4, CEACAM5, ANKRD13A, TGM1

Column: mmc1.pdf-16-HLA-DRB5
Genes (16): IMMP2L, DUS1L, FADS3, STMN3, ATP6V0C, ERF, SIRPA, FBXL19, HVCN1, PLEC, HNRNPF, FGFRL1, GNG8, DNMT3A, KLK1, CD7

Column: mmc1.pdf-16-CEACAM8
Genes (18): SHCBP1, RTP4, GTF2B, ARL4C, ATP5ME, ERH, RAB20, LSM3, NDUFA1, NDUFS4, FCER1G, CSTA, DNAJA1, SCO2, CFDP1, ODAD4, DLD, CALHM6

Column: mmc1.pdf-17-JPT1
Genes (16): TNK2, APOL3, NXPH4, RAPGEFL1, CLCF1, FDFT1, DOT1L, FKTN, ACTN1, CPSF7, ZBED1, RAD51D, MCL1, ATP8B2, ECE1, TMEM164

Column: mmc1.pdf-17-UFC1
Genes (19): ESAM, DUSP2, MED18, PTGIR, HNRNPL, SCCPDH, ZMAT2, H2AC18, MED20, MPO, RNASE2, KLRB1, CLEC4D, OAF, TOP2A, GNG11, BCAS2, PPM1H, CLN6

Column: mmc1.pdf-18-GNAS
Genes (18): UBXN11, CIC, MTHFD1, SULT1A3, NFKBIA, RPS3, TMEM150A, BCL9L, LAIR1, ORMDL3, HP1BP3, DUT, SEMA4B, FBXO44, DBNDD2, TENM4, LMO4, POLR2J3

Column: mmc1.pdf-18-MICAL2
Genes (19): NDUFB7, PSMD14, RPS25, DYNLT1, TIMP2, ARPC3, DUSP12, RGS2, CYP27A1, ATP5PO, PDIA5, DNTTIP2, MRPL17, ASNSD1, MLF2, ALDH1A1, NDUFA8, RNASE6, UQCRH

Column: mmc1.pdf-19-TPP1
Genes (17): LHB, TTLL3, SCX, PPM1K, BLZF1, ARHGEF1, ZEB2, SARDH, CMTM3, SSBP4, FCRL2, MUC5B, PFN1, TRABD2A, DCAF4, JPH3, PDLIM7

Column: mmc1.pdf-19-CLEC4E
Genes (20): TSPAN33, MRPL40, RIPK2, MNDA, ATP5PB, EBP, WDR70, SLA, B2M, BATF, RAC2, POLB, ABHD4, ANAPC7, NDUFA13, FAM32A, TMSB10, ZNF350, MGAT1, MANF

Column: mmc1.pdf-20-ARHGAP45
Genes (18): SCN4A, CCDC188, EHMT1, PRR7, TPM2, LSP1, TMC6, ZNF580, CD81, CD79A, ILK, ZBTB4, CBLN3, FNDC11, ZNF568, UBP1, H2AZ2, ELOB

Column: mmc1.pdf-20-CIR1
Genes (21): GNL2, CAPN2, GSK3A, SLU7, ENDOD1, GADD45B, ZCCHC24, SNRNP40, PFKFB4, LSM10, MSRB2, TMED3, E2F1, CD2, RAB1B, CETN2, TREM1, RAMAC, COA3, NENF, TIMM23

Column: mmc1.pdf-21-CD72
Genes (19): DIPK1B, PIK3R1, GNB2, DRC2, CCDC32, MAST3, SHISA8, AIRE, CALM1, DBH, LAMA5, NUDT18, SLC27A1, TSC22D1, CORO1B, XKR6, ZNF517, MSL1, SIX5

Column: mmc1.pdf-21-EIF2S1
Genes (21): EAPP, MBD2, CD38, TMEM11, HNRNPH2, MRPL30, SUCLG1, TRIP4, PSMB1, TASL, RPL36AL, STAM, FGFBP2, TRIM21, SLC7A6OS, ADPRS, LRRC25, RPS19BP1, UQCRC1, ZSWIM3, PFDN2

Column: mmc1.pdf-22-MAZ
Genes (13): ZBTB18, ENGASE, PRKD2, SLC75A1, LRRFIP1, LZTS2, ST3GAL2, SEPTIN9, TLE5, UBTF, KCNAB3, ATXN7L3, SLC16A3

Column: mmc1.pdf-22-LPCAT1
Genes (21): S1PR4, GM2A, COPZ1, DENND6B, MRPS6, PSMB10, PDCL3, RTCB, DNTTIP1, B4GALT7, PGLS, RPS12, ZNHIT2, PLBD1, RPF1, IRF1, NINJ1, ARRDC3, CHMP3, DNAJC8, CCDC85B

Column: mmc1.pdf-23-STAT5B
Genes (19): ZNF768, ATP6V0B, ZFYVE9, GRK6, PTOV1, EWSR1, NPEPL1, PRR14, TYK2, DIRAS1, AGAP2, INTS6, SAMD1, NADK, KCNAB2, TNFRSF13C, PER1, CYBA, CDC42

Column: mmc1.pdf-23-DDX50
Genes (21): NAGA, POLR2L, VSIR, EIF2S2, IK, ZDHHC7, THEMIS2, POLR2C, RBM34, SLC31A1, ARMC7, FGL2, MSC, PMVK, RSBN1L, CD300C, CCR2, TTC27, RPL7A, TMEM50A, HEXB

Column: mmc1.pdf-24-COPE
Genes (17): GGA1, RSKR, TMEM88, P4HB, LPAR2, GPR162, KCNC4, MAN2A2, SDK2, MKNK2, RASGRP2, RNF166, ZYX, GRAMD1A, LRFN4, RELL2, BCOR

Column: mmc1.pdf-24-RABIF
Genes (20): POLR2G, TUBA1B, PRDX3, PEF1, ARPC4, RSL1D1, GDI2, TGFBI, INAFM2, ZNF622, PIP4K2A, SCPEP1, GNAI3, GIMAP1, MZT2A, UQCRFS1, FUCA2, SPATA2L, MCUR1, TUFM

Column: mmc1.pdf-25-SYTL1
Genes (14): GDPD3, INPPL1, POLG, SOX12, RASSF1, ARHGDIA, SPOCK2, TMC8, ZFP41, PGGHG, PIP5K1C, AMN, SPPL2B, TRADD

Column: mmc1.pdf-25-PSMB7
Genes (21): CIAO2B, SAMM50, UBL4A, ZMPSTE24, ANP32B, ZNF672, PIM2, SLC25A5, FADD, RBBP6, TMED10, MAN2B2, RRAGA, NARS1, HSPA4, CHCHD2, EPRS1, IL10RA, COX8A, MARVELD1, NANS

Column: mmc1.pdf-26-SLC35C1
Genes (14): PTGR3, ERFL, TMEM63A, DPEP2, GDPD5, CCDC85C, TFEB, GPR137, PDK1, PDGFB, EME2, SLC12A9, ARHGAP9, LDB1

Column: mmc1.pdf-26-SLC30A1
Genes (17): RTL6, CDC37, RPS4X, AKR7A2, ATP5F1B, SLC35F6, AKR1B1, RCC1L, LRPAP1, SEPHS2, UBAC1, UBE2D2, BBLN, ALYREF, EIF4B, GOLPH3, SRSF9

Column: mmc1.pdf-27-RNASEH2C
Genes (18): PLXNA3, EPN1, PRR12, PDLIM2, TRIO, SFXN2, HNRNPDL, LARP1, GNG7, SOX4, ZNF141, SLC25A28, RHPN1, ITGAX, INAFM1, TBC1D10C, ZNF207, HIP1R

Column: mmc1.pdf-28-UBALD1
Genes (6): ATP13A1, PXN, PLEKHO1, ARL10, MAFK, TMSB4X
